Source: Rummagene, which extracts columns of genes from supplementary tables. Genes are given as human symbols even where the study used another organism, and not in the table's order.

Genes (10): PLK1, CDC20, HJURP, BUB1, MKI67, NCAPH, UBE2C, CENPA, GTSE1, EME1
Column: 41598_2023_Article_49751.nxml--Up-regulated
Caption: performed using NanoString nCounter through the metabolic pathway panel (Fig. 10). Fucoxanthin significantly up-regulated 4**3**  Fold change in gene expression of fucoxanthin-treated PL-MSCs compared to untreated PL-MSCs under oxidative stressMKI67HJURPGTSE1PLK1CENPACDC20NCAPHBUB1UBE2CEME1

Paper: PMC10752906
